Source: Rummagene, which extracts columns of genes from supplementary tables. Genes are given as human symbols even where the study used another organism, and not in the table's order.

Genes (29): OMD, ITGA8, KRT19, IL1R1, CD34, SERPINE1, GBP4, ARHGAP29, ETV1, SPSB1, LPAR1, GUCY1A1, CXCL12, DACH1, APOD, SLC7A8, SPARCL1, DKK1, GPX3, TNFRSF19, THSD7A, LCP1, SEMA3C, NDNF, CHRM2, LYPD1, TOX, FKBP5, SFRP1
Column: ijms-21-02625.nxml--P
Caption: testosterone (Figure 1), affected similar numbers of differentially expressed genes (DEG) (Table 1 and **Table 2**)  Select differentially expressed transcripts and genes in each progestin vs. vehicle without and with estradiolGene SymbolSPARCL1FKBP5PARM1LCP1CNR1SLC7A8OMDMAOBDKK1ENPEPPLCL1ULK4CRYABALDH1A3ITPR1CLDN11CD34TNFRSF19LYPD1TOXGBP4NCKAP5CCL2NDNFPRELPSFRP1ETV1FJX1MMP3HSD17B2

Genes (30): ETV1, EGR2, DKK1, NDNF, ABHD5, GBP4, CCL2, CNR1, LYPD1, IL1R1, OMD, GREB1, FGF7, TGFBI, CD34, SLC7A8, MAOB, IMPA2, THSD7A, SPARCL1, LCP1, NCKAP5, DEPP1, CXCL12, FKBP5, CHRM2, GPX3, HSD17B2, SFRP1, MXRA5
Column: ijms-21-02625.nxml--MPA_vs_Vh

Genes (30): MMP3, CHRM2, IL1R1, KRT19, FKBP5, CRISPLD2, LYPD1, LCP1, SLC7A8, HSD17B2, GPX3, CNR1, THSD7A, LPAR1, LAMA2, SPARCL1, ETV1, CST1, MAOB, CRYAB, CCL2, SFRP1, FJX1, NCKAP5, ABCC9, CD34, NDNF, HPSE2, GBP4, OMD
Column: ijms-21-02625.nxml--LNG_vs_Vh

Genes (30): CNR1, CD34, CRYAB, TGFBI, SLC7A8, OMD, FKBP5, DACH1, ENPEP, SPARCL1, NDNF, PLCL1, ETV1, MAOB, LCP1, CCL2, ULK4, HSD17B2, PARM1, PRELP, GBP4, FJX1, TOX, GREB1, MMP3, DKK1, NCKAP5, THSD7A, LYPD1, SFRP1
Column: ijms-21-02625.nxml--NETA_vs_Vh

Genes (30): IL1R1, PARM1, PRELP, LCP1, GREB1, CD34, OMD, SPARCL1, NCKAP5, CHRM2, MMP3, ULK4, DKK1, LPAR1, FKBP5, MAOB, PLCL1, TGFBI, CCL2, FJX1, CRYAB, CNR1, NDNF, HSD17B2, SLC7A8, SFRP1, GBP4, TNFRSF19, LYPD1, ETV1
Column: ijms-21-02625.nxml--Unnamed_8

Genes (30): OMD, SPARCL1, FKBP5, TGFBI, THSD7A, CNR1, ETV1, NCKAP5, DKK1, LCP1, CRYAB, GBP4, CCL2, GREB1, TNFRSF19, MAOB, LYPD1, PARM1, HSD17B2, ALDH1A3, SLC7A8, SFRP1, FJX1, LPAR1, IL1R1, MMP3, NDNF, PRELP, DACH1, MXRA5
Column: ijms-21-02625.nxml--Unnamed_10

Genes (30): NCKAP5, PRELP, DKK1, TNFRSF19, CRYAB, OMD, CRISPLD2, ENPEP, GBP4, SLC7A8, CD34, SPARCL1, NDNF, MAOB, TOX, TGFBI, FJX1, SFRP1, CCL2, PARM1, LCP1, MMP3, F2RL2, CNR1, ETV1, IL1R1, HSD17B2, PLCL1, ALDH1A3, FKBP5
Column: ijms-21-02625.nxml--Unnamed_12

Genes (30): PRELP, SPARCL1, CCL2, ENPEP, MAOB, ULK4, FJX1, CRYAB, SLC7A8, OMD, DKK1, LYPD1, MMP3, ETV1, NCKAP5, ALDH1A3, PARM1, TNFRSF19, NDNF, FKBP5, HSD17B2, LCP1, TOX, CD34, CNR1, ITPR1, GBP4, CLDN11, SFRP1, PLCL1
Column: ijms-21-02625.nxml--Unnamed_14

Paper: PMC7177488
